Paper: PMC11219054
Gene lists read by software from the paper's tables and supplementary files (Rummagene). Names were converted to human gene symbols, whatever the organism studied; row order is not kept.

Column: ajpheart.00719.2023.nxml-Table_2-Unnamed_0
Genes (23): ADRA1A ADRA1B ADRA1D ADRA2A ADRA2B ADRA2C ADRB1 ADRB2 ADRB3 CHRM3 GNA11 GNA12 GNA13 GNA14 GNA15 GNB1 GNB2 GNB3 GNB4 GNB5 NOS1 NOS2 NOS3
